Gene lists read by software from the paper's tables and supplementary files (Rummagene). Names were converted to human gene symbols, whatever the organism studied; row order is not kept.

Genes (19): SPRR3, HRNR, SPRR4, S100A7, SPRR2B, S100A13, FLG, LCE3D, SPRR2A, CYP1A1, SPRR2D, SPRR1B, TCHHL1, SPRR2F, IVL, LCE3E, LCE1A, LCE1B, SPRR1A
Column: jde0042-0171.nxml--Gene
Caption: primers from Takara Bio and SA Biosciences (Frederick, MD, USA) are shown in Table **1**  Primers for quantitative polymerase chain reactionNqo1Nrf2CYP1A1FLGSPRR1ASPRR1BSPRR2ASPRR2BSPRR2DSPRR2FSPRR3SPRR4LCE1ALCE1BLCE3DLCE3ES100A7S100A15S100A13TCHHL1HRNRLORIVLβ-Actin

Paper: PMC4340044
